Paper: PMC4580625 (part 17 of 22)
Source: Rummagene, which extracts columns of genes from supplementary tables. Genes are given as human symbols even where the study used another organism, and not in the table's order.

Column: pone.0138726.s006.xlsx-random_modules-rand_194
Genes (75): APOC1 TOLLIP GAGE13 GLYR1 C1QTNF9 FSTL4 GRB14 LPAR4 IFNAR2 SMAGP APBB2 GCKR MEX3B KCNQ3 ICAM5 NFIB NINJ1 RP2 CCL23 FNIP1 IFITM5 RPS21 MAN1A1 C11orf16 PRPF31 PSG9 MRPL51 FOXJ1 MZF1 DMRT2 SUSD6 ETFDH PTDSS2 OBI1 OR1J4 NARS1 EPS8L1 LPCAT1 CYP1B1 SLC9A9 OR6K2 VEGFA CYBC1 OR2B11 PRKAG1 SPTBN5 ABTB2 PLGLB2 KBTBD3 KRTAP5-4 PAIP1 CKB NUPR2 MYOF OR2C1 OBP2B C6orf58 CARTPT CCDC38 FRMPD1 TMEM41A SH3GL2 GYPC MT1G COX19 GRIN1 SLC10A3 TMPPE ANKRD40CL USP40 KRTAP6-2 ZBTB47 NOTCH4 NACC1 TBC1D10A

Column: pone.0138726.s006.xlsx-random_modules-rand_195
Genes (59): CENPN SLC6A11 MMP21 HAO2 TMC4 ARHGAP5 GSTP1 RNF17 STING1 FOSL2 TANGO6 OR2B8 C16orf54 IL1B ZNF749 CIB1 TEX28 TTLL13 TESK1 PAXX ALK CFAP53 RGPD1 HSPA4L ZHX1 TCL1B MAP3K7CL ARF4 DTX4 PTCD3 LMNB1 ZNF274 KCTD5 PRKG1 SERF2 BAMBI HMX3 HTR7 RBM8A OR14J1 TXLNG CDIN1 ZNF99 IFT57 DNAAF2 LLPH GNB3 GOLGA6C CCDC80 TAGLN2 DCHS2 IL18BP DDX28 PIAS3 ZDHHC21 GFUS ZNF785 DRC11 ALOX5AP

Column: pone.0138726.s006.xlsx-random_modules-rand_196
Genes (59): MAGEA9B ZNF383 PRM1 PRKD3 RNF10 C2CD4C PNP MAPRE2 PYM1 PUF60 TOP1 LRRC69 DCAF4 F8 HLA-DMB NOTCH4 CCT7 VLDLR COL20A1 PRDX2 THAP4 CXorf51B CYFIP1 KRT79 HLA-DPB1 CCDC106 CCDC178 TFPT SERPINF2 GPATCH11 LTBP1 VIP TLE1 DOCK7 IL26 PPP2R2C TULP1 MRGPRX3 SLC16A3 TREML2 TUBA1C AIFM2 NEMP2 MYCBPAP DHX16 TRIM55 ZBTB41 ABCC5 PDE1C CPB1 HOXA6 DUX4 JRK KIRREL2 TBL1Y RPL37 AKT1S1 PHPT1 NBN

Column: pone.0138726.s006.xlsx-random_modules-rand_197
Genes (69): WDR53 LYVE1 ANG GABRG2 SPRY1 SRSF6 RAP2C NLGN2 OR51E1 NDRG3 GALR1 KRT74 TXNDC8 SH2B2 PDE1C H1-8 ZNF664 RNASEH2C EIF3F FBXL8 TBCEL OR51D1 TRIM13 PSG1 PARP2 SHE PFN2 ZMYND10 FSHR DNAH5 GCC1 PLEKHG7 KCTD15 HLA-F PCDHB11 SLC6A4 BMP10 SUMF1 DNLZ AMOT CLEC4G ZFP2 SKA3 CFAP126 PDE6A UTP18 EPB41L5 IL13 OR2H2 SPATA7 CDRT15L2 SMR3A OR51F1 MTHFSD MPV17 PDF PPA2 RPS14 ITIH4 SELENOI ABHD16A VSTM1 DCD AJAP1 ZNF554 HDX OR10G2 GAGE12B PSMB8

Column: pone.0138726.s006.xlsx-random_modules-rand_198
Genes (64): RNF138 DGCR6 NEU3 NEU2 CLTA CELF3 SLC16A7 PHF1 LMF2 DOCK2 PROCR BRMS1L HCRTR1 PLGRKT GLOD5 ARL17A ANTKMT FUOM MAML2 FBXL5 KMT2E CRACD SPMIP5 RRAGC SEC23B ZNF660 BAIAP3 LIN52 RPRD1B IRAK1BP1 DNAJC6 BEND7 C15orf61 OR8U1 LTA FKBPL ADAMTS10 UNC5D CDK18 AIF1 BPIFA1 ARMCX2 ZNHIT2 PTH DR1 DGKZ NEDD4 ANO9 NUP85 NOD2 PAPPA SYT12 MCUR1 EOMES NCK2 ZAR1L FKBP11 DNAJC21 KIR3DL3 DEFA1 NEUROG1 SERINC1 TRPM4 ARHGEF26

Column: pone.0138726.s006.xlsx-random_modules-rand_199
Genes (68): ZKSCAN8 PDCD6IP ZNF347 SLC17A6 IQSEC3 CD320 FRMD5 ARL4D SEC24C G3BP2 NUCKS1 GZMH BCL9L CALCA MAP9 MPIG6B MYT1 PLSCR5 ZFP82 MBOAT7 SERINC2 SLC66A1 TRAT1 ADSS1 UBE2K MGME1 BLM SSPN PRKAB1 MRPL3 YME1L1 TMEM165 EPPK1 DRC9 CCR9 CCDC136 CCZ1B SH2D3A IFNL1 GMPS DPEP2 TARS1 POLK P3H2 ZNF280C KRTAP21-2 LILRB5 TTC3 NT5DC1 ATMIN C10orf90 MYO10 MMP1 LY9 MAN1C1 LMNTD2 TEKTL1 CTRB2 CHCHD7 MINDY4 AP1M2 MYL6 CHN2 BOC MLN POSTN GATA3 DDAH1

Column: pone.0138726.s006.xlsx-random_modules-rand_200
Genes (73): TNFSF18 POGZ ANKRD30A C6orf136 KRT35 DEFB121 STAG3 PLEKHA7 IFITM5 CHM NDUFAB1 PLN FRMD7 FAM3B DENND1A TUNAR CCDC85C PCDHB8 CNOT6L ERCC1 C6orf62 PPM1A NETO2 GPR83 DPYS CSE1L ZNF716 PRLR EEF1B2 LIPJ HTR3E MYO3A STK16 EXOC3L4 JAK3 SYNM PDCD1 GALR1 TLCD3A IARS2 PTS KIR2DS2 AP5M1 SELP BTF3L4 LRRC17 TACR2 DIP2B SLC25A27 BABAM1 TBXAS1 ADA2 RASGRP1 LRTM2 GBX1 ASB9 BCAM OR6T1 SUZ12 MUC21 APAF1 APOA5 RNASE10 GMEB2 SLC51B AANAT RAG2 PVALB INS SLC44A4 SUSD2 NR1H4 SCAND3

Column: pone.0138726.s006.xlsx-random_modules-rand_201
Genes (60): SNX14 TMUB1 ATOH1 IFNA10 STON2 ABCC6 FBXO28 KRTAP20-2 HLA-DMA DEPDC7 PZP RAB27A BCL2L11 MRO S1PR5 PDLIM4 LSM2 PCDH9 SUFU CEACAM20 PLA2G3 KDELR2 NCAPH2 CASP14 INKA1 AMPD2 RC3H2 CAMK1 NFE2L1 PLXND1 EIF4A1 GGH CHID1 GINS2 GCSAML ZNF691 SRPK3 CISD2 PBX2 PEX19 LRRC43 HLA-DPA1 IRAK4 STATH SAG HOXB7 CHN1 SERPINA5 LDLRAD4 OSBPL2 ENO4 MAN1B1 CAB39 PTGFR GPATCH2L ITGA7 CDY2B NUDT19 TSPAN4 USP17L7

Column: pone.0138726.s006.xlsx-random_modules-rand_202
Genes (75): BNIP2 MC3R CFAP43 DOC2B TBC1D10A ARID4A CYBRD1 DEK MIB1 TF DNAJC19 BAALC OR6C4 IQSEC3 ZFYVE27 NRN1L ATG12 AFAP1L2 COL1A1 SAFB2 PPL CCNA1 SET SUMF2 CD48 AJUBA ATRN KPNA3 RNF186 RPP21 GDAP1L1 BOP1 NKIRAS2 NCOA1 PRSS57 PMPCB C10orf53 RASL12 SRD5A3 NDUFA3 APOA5 TMEM87B DHRS11 EPG5 ZNF671 PLD3 C21orf91 BTNL2 GALNT11 AGPAT4 NAA10 CA14 DMXL1 TNPO1 ZNF783 GTF2A1 SSTR4 CHRNA3 RAB11FIP5 RBM18 SPANXN1 SCG2 FEV FZD1 CENPO NBPF12 CSMD2 COX17 SSX2 MMP25 RRAGB LINGO2 OPLAH RBPMS NFKBIL1

Column: pone.0138726.s006.xlsx-random_modules-rand_203
Genes (61): CLEC4A ZFAND3 FCRL3 RFLNB SIRT7 CLCN2 TNXB OR2T4 RUBCNL EEA1 SGTA GOLGA6L7 YPEL3 PRADC1 ALKBH7 TIMM50 SORBS1 BTF3 HMGA2 PAFAH1B3 IFIT2 DOP1B SCNN1D KRI1 PRKD1 TAF4B LRIT1 SLC22A7 JDP2 UBIAD1 CCDC157 LY6G5B VCP NKX2-1 APOM COL11A2 GLIS2 LRRC40 OR51G2 MRPL36 ZNF208 TSBP1 GABRP RADIL PPY SLC26A1 NMNAT3 EFNB2 ATP8B1 ARID3B OR2H1 SLC2A11 PCDHGB7 RABGGTA SCAMP1 PDPK1 NEU1 RNF146 AIF1 GFUS LATS1

Column: pone.0138726.s006.xlsx-random_modules-rand_204
Genes (66): PRR19 BNIP1 TUBB8 DTX3 MCM3 ISYNA1 MYLK PLBD1 GCLM IL12RB2 SOAT2 TBX10 ZNF114 HTRA4 CHMP2A GOLGA5 OR4K5 YOD1 RMI2 REPS2 SEMA3B TASOR POU5F1 DAPP1 DCBLD2 ERP44 FPGT-TNNI3K ACP2 ATP5MC3 APBB1IP ME2 WDR13 ZNF420 FBP1 MDC1 SLC34A3 POLR1H POMZP3 STYX JUNB TSSK2 SLC6A4 MROH2B CHIC2 TAP2 CNTLN ACTR5 VWA7 FCF1 TRIB3 PSRC1 HSD17B12 KRTAP10-7 CDC7 SPI1 TSC2 ZNF785 EIF3D TMEM213 RGL2 RAPGEF6 TMPRSS9 LRRD1 ACHE SHF SLC38A7

Column: pone.0138726.s006.xlsx-random_modules-rand_205
Genes (68): GTSF1 KIF5A FLVCR1 ATF1 ADAMTS12 CIMIP2A SCN2A FUT4 ACAA2 ZNF516 ITGA7 WDFY1 FAM234A TPSAB1 PSTPIP2 C8orf34 COL17A1 PCDHA4 CALD1 TEX36 PSCA STX7 CCL18 RASL10A NPAS1 INHBE MINDY4 BRD2 VSX1 DISP3 SREBF1 FLYWCH2 ADIPOQ LILRA3 ZCWPW1 EMX2 CRX SLC49A4 IL10 MYLK IQCF1 FMO5 RAB3GAP1 TERF2IP SS18L2 SLC4A7 PTPRD STX1A SULT1A1 ARMH1 GOLIM4 SAMD4A TMEM95 CALHM5 GPR171 CDH11 CYYR1 ATP5PD SH3GLB1 UBN1 SOWAHC CCNF ABHD16A C1S CNKSR3 PRKAB1 CALU SHC3

Column: pone.0138726.s006.xlsx-random_modules-rand_206
Genes (64): GNPTAB OPCML TRPC5OS ISY1 SCTR TRIM72 FKBP7 RCC1 PPM1G SEMA7A HSF2 CAPRIN1 TIMM22 STX19 GABPB2 STXBP2 CT55 CYP4F22 USP34 TAF1L STXBP4 PNPLA2 CAPRIN2 PACSIN3 TBL2 TRIML1 DENND5B TEX14 COL23A1 NBPF3 FAM167B RNF39 CYB5R1 WFDC12 FRAS1 SSX7 CEP170B DUSP5 TRIM62 HLA-A ACVR2B NDUFB2 RPH3AL B3GAT3 KCMF1 HOPX OTX1 DIO2 KYNU CYBC1 PTPMT1 CREB3L1 WDR46 KRT222 RBL2 TSEN54 DCAF13 LRR1 TAT EIF3M KCTD5 STK38 GP6 OR1A1

Column: pone.0138726.s006.xlsx-random_modules-rand_207
Genes (66): APLP2 ANKDD1A EPN1 TRIB3 BMS1 OR1R1 BORCS8 TJAP1 CCDC171 BCKDHB CSAG1 IQCH KIF3B TRIM10 PDLIM1 ITGB1 ADGRG2 POSTN ZFP69 ANKS4B DDX17 FAF1 PLK1 ASPHD2 PRR5L ASPN H2AC14 ARV1 PRAMEF9 DIPK1B EXOC8 RTF1 CTSD RESP18 TTYH1 EXTL2 E2F6 RAB9A SND1 GPR15 CACNA1F TCF19 PAX4 COG1 ABCA1 CPA5 KCNJ4 SLC16A11 OTOP3 COX6B1 HLA-DQA1 GCNT1 ANGPTL6 RAP2A SEZ6L RPS23 EEA1 ZNF649 EIF3D KMT5A DPYSL3 KAT7 BSX KRTAP9-3 CLEC10A KCNV2

Column: pone.0138726.s006.xlsx-random_modules-rand_208
Genes (70): XAF1 CCDC110 OR4M2 TSN CMSS1 ZNF862 SPCS3 BCL3 NCAPD3 OR10G6 ATMIN PRPF31 NRROS NBPF15 LEMD1 SUSD3 PRX TMEM35B SELL CHRNA4 C5orf34 CDR2L DEFB105B MCMBP MEF2A CPNE1 PHF6 CYP7A1 ZNF613 MRPL55 ROCK2 HEXIM1 NRP2 KLF11 NDUFA1 PPIG SPZ1 COL23A1 ZC3HAV1 RHOH TMC6 LGALS1 RFX2 LRRC3 EFNA1 NLRP2 PIGA COX18 NSUN5 HCRT MTMR1 CEMIP TAS2R4 PDIK1L EREG TAP1 DEFB114 NDUFA13 CDK5 RRP36 C8A MDM2 ACY1 HLA-DMB LILRA1 CAMK2D PLCL2 GTF2A1L MFRP NEU3

Column: pone.0138726.s006.xlsx-random_modules-rand_209
Genes (57): XPO1 EFCAB10 OR2AP1 CCL24 KRTAP1-4 ISCA2 FCHSD2 ZNF366 MLLT6 TMEM239 ZCCHC2 ISLR GABRB2 WFIKKN2 AMER2 GOT1 ZFYVE21 PHETA1 ACER3 AHRR CCT7 CLIP2 FOXN2 HLA-DQB2 PRAC2 FABP12 WDR12 BAIAP2L2 MRAS AOAH CAPN11 MYL11 MEX3A DEFA5 H3-4 ZNF644 TMEM219 SULT4A1 EGFL6 CMC4 MCMDC2 ENKD1 LY6G5C OR52N1 OR9G4 CLYBL OR6N1 STRADB FABP3 IGHMBP2 TRIM51G CST4 SEL1L2 IFI44L SFTA2 MROH8 TRIM36

Column: pone.0138726.s006.xlsx-random_modules-rand_210
Genes (70): SIRPB1 ANKRD46 CTTNBP2 CNP PXT1 RNH1 KIAA1549L RNF39 DEFB105B FBXL20 STAG2 MORN2 KASH5 NUP54 ECI2 FFAR4 OR5V1 HIF1A DPP7 FAM89A AGAP1 ATAT1 TESK2 SAP130 RCC2 CLASP1 GCA POP5 SEMG1 POTEF EVI2B TRAPPC9 DNAJC19 RAB7A SHISAL2B CCNK TMEM108 NAA11 SLC24A5 ABCB10 FMN2 OR2W1 NRIP2 RFX6 EMILIN2 PYCR3 CORO7 ADSS1 MTNR1A TRAK2 KIF4A VEGFA VPS33A LY6G6D ST6GALNAC2 MANBAL REST MED22 STRIP2 CH25H PDPK1 NXT2 FBXO39 TAS2R8 SNX21 PRKCH FAM131B CYP21A2 OR1S2 ACTR1A

Column: pone.0138726.s006.xlsx-random_modules-rand_211
Genes (56): PXN ZBTB41 OR4C5 TMEM170B MYOCD KIR2DL5A KCNG4 PLEC ONECUT2 OR6K6 CLIP3 TSR1 TRPV3 ARMCX5 BTK KIF5C DRD1 PPP1R1B KISS1 CLDN3 IGF1 CELA1 DCAF16 CORO2A SYNE3 NUP50 POLG CGB8 FRMD4B LY6G6D ADORA2A TMC4 CUTC LIX1L FPR1 NT5C2 PRDX6 CCNG1 DNASE1L1 TMPRSS11B SEMA3G ERH PHF20 TREML2 MCUR1 IL7 YWHAG IQSEC2 OR1L6 GPC4 NUDCD2 PTEN PARP8 USE1 GNAI3 NEK3

Column: pone.0138726.s006.xlsx-random_modules-rand_212
Genes (69): RBM42 TMEM209 RAB32 ADPGK ZNF154 DZIP1 F8A1 NR3C1 ZNF672 TSHB UBE2NL NME3 CC2D1A B4GALT3 LRRC52 WNT8A LRRC42 ZNF467 H3C12 CYP26A1 ACER1 USP9Y ZNF566 SRXN1 APEX1 C10orf67 APH1A TKTL2 LRRC14 DCAF8 EID3 WRNIP1 MRTO4 SORBS1 CAVIN4 LIPN PTPRT AXDND1 SMIM19 A3GALT2 CASD1 SLC25A6 GABBR1 ZBTB22 STN1 CAPNS2 KCNJ9 TIRAP FHOD3 CAGE1 LCE2D ATP2B3 PBX2 FAM228A GABRR3 KRTAP24-1 ZNF107 INTS2 BECN2 PTPN20 VIPR1 POMGNT2 OSM AGER ATP4A AOPEP CRPPA FKRP LTAP1

Column: pone.0138726.s006.xlsx-random_modules-rand_213
Genes (78): HSD17B8 MPPE1 IL1R1 ITSN2 PLOD1 SLURP1 FAM90A9 XPO5 MIER2 G6PD ZBTB33 PLEKHO1 HSFX1 RAB9B OVOL2 GRM3 PTGR3 DEGS1 NUP58 ZCCHC3 PCDH19 CNN2 AQP1 ZNF473 KRT73 OR2J3 HTR1A NOP56 HAX1 BRD8 ALDH9A1 VWF PSMB10 EMC3 FRZB OR12D2 NEU4 DMAP1 DRC4 AIF1 CGN CHST4 CGB2 SLC1A5 OSGEPL1 ZNF136 APOD GJB1 FKBP6 CDSN TRMT1 OVCH2 ADAMTS6 CDK2 PPME1 C2 CTNNA3 NKIRAS2 PSPN NUBPL PROX1 CSNK2B ZNF148 ITPRIPL1 STARD4 HMGB4 TFPT BCL2A1 TXNRD2 PDGFRL LRRC45 NOTCH2 YIPF3 CDH3 VEGFA CASD1 FHIP1B FRMD4A

Column: pone.0138726.s006.xlsx-random_modules-rand_214
Genes (68): SLC13A4 EFCAB5 ZNF124 CDKAL1 PHF6 HLA-DRA FBXO9 SEC61B F9 RELL1 IZUMO3 XAGE5 SCML4 OR2H1 MGAT4B RAPGEF5 PLCXD2 KIR3DL3 SERAC1 PPL PROCR DYNAP RNF185 GTF2IRD1 LACTB2 NLRP2 RBM17 NCR3 EOMES FASN ZHX1 SNRNP40 GLMN NOAZFP CAPN13 KLHL42 HDAC1 ANKRD11 BPGM ILKAP CCN5 ZNF117 PSG2 C19orf38 TIGAR LPCAT3 RNF139 BTBD8 GPHN TXNDC12 GMEB2 IER3 RING1 CD59 CMTR2 DYNLT2B DMRT3 UBAP1L ZNF596 JSRP1 TACC3 PRC1 CEP95 BEX3 TMEM119 RBMY1B TAPT1 GP6

Column: pone.0138726.s006.xlsx-random_modules-rand_215
Genes (58): SFMBT2 HYDIN CFAP300 TCF19 HHATL SPAG1 SLC45A4 PRAMEF20 RAD1 CCNQ ZSCAN5B EPHA4 MAL2 FLOT1 PJA2 FLT4 HES1 EML4 TEX2 IL17F PRPF31 HOXC8 OSTM1 TAAR1 SIPA1L1 CXorf51A KRTAP4-16 TNFSF4 SAAL1 GREB1 CASR PEX7 DNPH1 KCNIP4 TMTC1 CLDN23 ZNF700 CPB1 SLC37A2 REV3L ABCA8 MTNR1B CXCR5 ERMAP HEY2 BCKDHA LPCAT2 RRP15 ATP7B CTPS1 PRPF18 HECTD1 B3GALT4 LIN54 LAPTM5 OVCA2 WHR1 ENPEP

Column: pone.0138726.s006.xlsx-random_modules-rand_216
Genes (70): ZNF653 QTMAN ACACA FOXA1 FDXACB1 NKIRAS2 RNF214 IFITM5 KHDC1 HSD17B2 CACNA1A RASSF5 FARSA OR52N2 RHNO1 SEMA3B H3-3A EDC3 PTGFRN WNT3A TUBB6 AADACL2 MT-ND6 SNRPA1 ITIH6 WNT4 NBPF14 SLC40A1 PPP2R3C RELL1 TSSK1B PRPF4 RNF41 ZNF708 ABCF1 HIRIP3 GPR176 RPS3A TRIM65 TAS2R8 GRHL3 ATP6V0A1 TSSK2 ZNHIT2 NRBF2 OTUD4 INPPL1 RGL2 AKIP1 ASTN1 BCORL1 BABAM1 GNRH2 VPS16 PARN OR10S1 PRKCD ERN1 MORC2 NDUFA11 ALDH4A1 LY6G5B SPACDR HLA-A CARM1 TK1 PKP3 MOG UNC13C ZNF670

Column: pone.0138726.s006.xlsx-random_modules-rand_217
Genes (64): POLK ZNF211 CPSF3 METTL5 MCCC1 GPR141 HTN3 SLC2A3 RUSF1 ZC3H18 ARAP3 DNALI1 PRSS2 TEX13A TRIM71 RHOQ DVL3 SIRPG AP3B2 SLC25A42 NDUFA11 CSTF2 ECRG4 BAG3 CTAGE4 CDCP2 PIGQ BCL2L2-PABPN1 TRMT10B BRME1 GPRC5C TTC7A DOC2B BAAT POGLUT2 CTAGE8 AUP1 DRC3 PRXL2A NDRG4 NTSR2 GP9 LDLRAD3 RCC1 SUPV3L1 LINS1 P2RY13 TEX30 RASSF7 MINAR1 MTX2 MRPS34 KLK7 DNAJA1 TSSC4 ABCC6 ENTPD6 ORAI2 GTPBP6 PZP RBFOX3 SPDYC ACTRT1 NPY

Column: pone.0138726.s006.xlsx-random_modules-rand_218
Genes (77): FBXL16 NCOA6 KRT27 IL17A PRM2 SYNPO2L GCN1 DLGAP1 PANK3 RBM39 KRTAP20-3 RFTN2 TTC21B NID1 GMCL1 LRRC10 TP53 SPINK1 OR5P3 EXOSC8 ELMOD3 AHCTF1 HSFX1 SPANXB1 COL10A1 CCL16 ONECUT1 AK2 C3orf70 APOA4 PPP4R3B MNT MPZL1 BARHL1 PDGFC ACD MON2 SERPINA11 USF3 OSMR HMX2 GGTLC1 LSM1 FAU FAM3A ASPG HAX1 USP37 TMEM230 EIF5 GDF11 MYBPH SPATA19 LY6G5C ZNF230 GLP2R WDR41 SMC1A IFNAR2 SLC38A9 TARM1 ERP27 LRRC63 VWA7 XAF1 STPG3 LARP1B KBTBD3 BRK1 AAAS R3HDM2 INTS2 PAQR8 PLEKHA8 ATP1A4 HRK NTNG2

Column: pone.0138726.s006.xlsx-random_modules-rand_219
Genes (69): GP6 TPM1 TRPC3 OR8G3 PROK1 ZNF662 AKAP4 GOLGA1 DEFB107B FKBP1B PLEKHA3 RFPL1 GTF3C1 PGPEP1L OR2H1 TYMS CRYBA4 ZFP57 ARL5A ZNF16 PPWD1 TAS2R30 PRH2 NT5DC3 DSTN COX7B2 RAB4A ADRA1D SGCD DNAJB11 SLC25A47 CCR4 SMC5 CORT TRMT112 PRL ZNF366 BAZ1B CDAN1 ZNF486 PDK1 CCDC60 TP53TG3 SPR LRRC69 C2CD3 SEMA5A QKI PTPN20 COQ9 ARF3 MKNK1 FANCA IL2 RREB1 TMEM167B SAFB DYNLT2B ADCK5 PTCHD1 TGFB1 LILRB4 CALN1 OR1K1 GPHRA USP54 CPD USP40 PIGS

Column: pone.0138726.s006.xlsx-random_modules-rand_220
Genes (62): UBE2B SMARCD1 ATAD2 PPIL4 DTD2 C3orf70 IGF1 COMMD10 NUDT5 SOAT1 LARGE1 DBN1 OR4Q3 NFATC1 SPMAP2L C2orf42 SYNE3 AOX1 WDR44 RGS10 ZDHHC5 ST13 TP53INP1 ADAMTS7 PCMT1 MGAM MAGI2 MATN1 IPO5 RDH14 C8orf76 RUMY2 BRK1 SORT1 OR6K6 UGT2B28 CRABP1 MISP NEBL TPD52 LPIN2 SPRY4 P4HA1 PCDH8 PHYHD1 IGF2R ZDHHC20 PFKFB3 KCNE1 BAZ1A KCNJ5 APOOL NLRP1 ATP5F1A IGFBP3 OR2T12 RPS19 NVL CRISP1 UFSP1 TSHZ3 TAL2

Column: pone.0138726.s006.xlsx-random_modules-rand_221
Genes (60): OTUB1 TTC28 QDPR MT-ATP8 CRTC2 LZTS1 ZNF449 EIF4E EXOSC5 SNRPA AIF1 IQSEC3 ASMTL IMPA2 UBE2L6 ABCA6 FLVCR2 CRYGC ZMYM1 COL25A1 HLA-DRB4 OR52E6 MICU1 GSTT4 CFAP47 NXT1 PTGDR2 CLDN25 HPX TRDMT1 IREB2 MIB1 ZNF724 ALOX12 CLIP2 BMERB1 CLEC1B ABCF1 LCE1F DNASE1L1 SRGAP2C OR12D2 MIA2 VTA1 NFKBIZ SCN8A MUC6 PGM2L1 LSM4 CDKN2C JAG2 CTTN MEGF6 ATP6V1G2 ERN1 ZNF780B ATP7B TMOD4 SPATA22 CEND1

Column: pone.0138726.s006.xlsx-random_modules-rand_222
Genes (65): RAB31 BDH2 ANKRD2 TUBGCP3 NDUFS5 MED24 CRYM CIT ADAMTS16 ZNF224 TERF2IP IFNA4 MRFAP1 ZNF331 TSSK1B ETV7 REN EIF3CL ARHGEF39 KIFBP DIS3L2 SZRD1 CHP2 MAPKAPK3 NAPG OR52E4 B4GALNT1 EFEMP1 STEAP3 SEMA6C ATP8B2 NCF1 MAPK15 KIF4B GAPVD1 WDR35 DLL1 SUN1 SIX5 WDSUB1 POLL CDH13 COX17 USB1 FGF1 ST6GALNAC2 NOX5 AKAP4 MLLT10 PIP4K2B TCF19 PDGFD NLRP2 POMP C2CD4D GOLIM4 TCEAL6 ARHGAP5 URB2 EPPK1 STIM2 INTS7 ART5 SCFD2 TMEM179B

Column: pone.0138726.s006.xlsx-random_modules-rand_223
Genes (64): USP3 ZFP57 RPLP2 GTF2IRD2 PAK1IP1 PTK7 DPRX CROCC GSAP BSDC1 SMG9 CDC14B TRAM1L1 KLHL27 RAMP3 CITED2 ZNF721 FLOT1 GNL1 ITGB7 CHMP6 CILP2 C1orf174 PRRC2A DDX3X ANKH FAF2 ALPI NANOS1 MYO1H C6orf89 ZNG1A PPP1R10 PLCB4 CPOX CALB1 CTNNB1 ATP13A5 LRRC69 DLGAP5 RBM38 PRR23C PGK2 URB2 GLE1 C1QTNF2 AURKC TTC33 CLDN18 SNUPN GBX2 QSOX2 CYTH2 TREM1 TEX101 ZNF502 ABRAXAS2 TM9SF4 SLC39A12 OR52K1 CUL4A RGMB PNPLA7 LARP7

Column: pone.0138726.s006.xlsx-random_modules-rand_224
Genes (63): NANOS3 AJUBA EIF2S1 OGN ZFP69B MPHOSPH6 PLA2G12A ZBTB42 DFFA PKD2L1 ATP8A1 YTHDC2 SLC27A5 PALM2AKAP2 ESRRG TAS2R30 TOMM20 BOLA2 COPS7A SUSD6 PLEKHB1 FAAP100 R3HDM4 IGFALS OR5V1 SMARCE1 TERF2 SEC14L3 BGN OR5AK2 AKR1B1 ATP5MJ GTF2H2C_2 GFM1 TSEN2 SEMA5B RAD51AP2 SIPA1L3 UBR2 PPP1R9A SAMD11 PIK3R2 GPR174 RAI1 SCN10A HBG1 RAB1B MBTPS2 MALL CXXC5 SRSF3 TCF19 YPEL4 C4A GAR1 IMPG1 RIMOC1 SKIC2 AKR1C1 ARHGEF19 CCDC15 TTC6 OR8B4

Column: pone.0138726.s006.xlsx-random_modules-rand_225
Genes (69): GOLGA6L9 MRPS18B ERGIC1 MEF2D ZSCAN18 HKDC1 UBE2B LRRC72 SAXO1 ARHGEF39 SLAMF8 WDR6 GNL1 ZNRF4 TRIM28 ERMN PIAS3 CDON STAC2 RNF11 PIGQ TPSG1 TUBA1C DNAJA4 SLC39A4 TRIM26 TRAK2 GRIN3B C1QTNF8 TMIE HLA-DPA1 SNRPA WDR90 PTPRM UBE2H LONRF2 CALCR RPS9 CST11 ZNF546 KLLN SRSF1 CDC5L KNSTRN AMBN DCBLD1 PRKCA SACK1G PHGR1 LRRC4C TEX101 CORT TRNP1 ARB2A EVI5 F5 MT1M OXER1 CT83 CHP1 MOV10 MS4A8 ZNF660 TBC1D16 LYPD5 GPALPP1 RBIS CFAP54 LIN9

Column: pone.0138726.s006.xlsx-random_modules-rand_226
Genes (62): MRPS7 G3BP2 WNT11 ACTR1A FNDC9 LCE3E MMP11 C2 ENG FRG2B MT1E OR2B11 ZFAND4 SIPA1L3 ASB15 TRUB1 SCGB1A1 CCL28 ADCK2 KRTAP4-6 ASIC5 SERPINI1 PLEKHH3 LIG4 HSFX2 PLK3 HLA-G NAAA PATE4 NUDT3 MYL10 BTF3L4 ADAMTS1 SPZ1 BOLA1 BTG1 KLF13 ITPK1 ARSF IFI44 MRM2 PSMB9 MTMR4 RBBP8 SMAD3 KIAA1586 H2AC20 CALHM5 ADAMTS7 LGI3 NLRP4 ACTB POT1 FGF9 ATP6V0A1 MKLN1 STUM OR2A14 DKC1 BSX HARS2 DRC3

Column: pone.0138726.s006.xlsx-random_modules-rand_227
Genes (68): OVOL3 TMEM151B ALDH3A1 CLIP2 TXLNA H2BC12 HSPA12A THOC3 OR12D3 GBGT1 UBQLN1 ANXA11 EFCAB3 TIGD7 AP2A1 EME2 S100A4 PDE8A CNGA2 AGAP4 JUP BCAS1 TRIM40 HDAC3 C6 HIBADH OR5W2 CLIC1 MSH2 SEMA3G ORMDL1 HM13 CDC40 PCNX3 CPNE3 SRGAP1 HTRA2 ABCC11 RPS6KB1 NMD3 FABP5 GPANK1 GFM2 MMP13 MSMO1 CC2D2B AP3B2 DHODH DAPK1 SERPINB10 PLK5 GPC2 CHST13 MANEAL HKDC1 LY6G5C LCN6 PAGE2 MBOAT7 SLC37A1 SH3GLB2 CPNE7 IPMK GLMN ELAVL4 TMEM107 COMMD9 CNIH2

Column: pone.0138726.s006.xlsx-random_modules-rand_228
Genes (66): NGLY1 MTCL3 SLC6A15 ATP7B SSB MUCL3 NCOA5 LY6G6D ENTPD8 OR2A1 PSORS1C1 FAM43B KAT2A DNAJC11 GPR33 RNF8 EXOSC2 WWC2 FCAMR IL3RA C6orf15 CASKIN2 ISY1 RAB31 IGFLR1 GPRASP2 GLIS2 DNAJC13 PATL1 ACOD1 CLN3 SACK1C PFDN6 SPATA31A6 TRPC5OS EIF4E2 GOT1L1 EIF1 STN1 GABRG2 CD300LG CLDN14 NOS1AP AP4M1 CNTNAP2 KCNK3 MOG CCL23 FMR1NB ST8SIA3 SLC38A11 H4C5 SLC37A4 ARMC2 CAPN2 PCMTD2 OR13G1 C1QTNF3 AHNAK2 RAB35 KCNQ5 COXFA4L2 NEMP2 CDSN GP6 TSPO

Column: pone.0138726.s006.xlsx-random_modules-rand_229
Genes (69): BRD10 GASK1B AP5S1 KCNJ9 KIAA0408 HK3 CYP2U1 CNTN1 RRAGC CHCHD5 EDC3 TOM1 THOC1 KRTAP1-4 SPATA31F3 LEMD3 LY6G5C ZNF451 CFAP184 PHYKPL DNAJB4 RABGEF1 ZBED2 PSORS1C2 DHX16 POC1B SMAD5 WBP1 PCCA OR2L3 STK17B NDUFA11 B4GALNT1 TTLL9 RPL10 OR6C65 CHCHD4 RNF103-CHMP3 SPINT3 SNAI1 SNX13 PADI1 PIEZO1 FOXP4 DAPP1 TRIM74 RLF INTS8 ALKBH1 PLA2G10 CHRNA6 ZNF718 GK3 KRT39 INPP5D CTSO RPL31 RAB33A EXOSC3 ZNF724 DNAH2 PI4K2B IRAK4 ZNF18 PRRC2A H4C6 DPY19L1 HEMK2 AHR

Column: pone.0138726.s006.xlsx-random_modules-rand_230
Genes (68): CDO1 CCNL2 TTLL4 MSLN EVPLL AGMAT PIGG DHX32 INHA ERCC8 KIR3DL3 YOD1 MUTYH SDC2 CYP7A1 OR51I2 CDH4 STX8 COLGALT1 NSFL1C SH2D4A HDAC5 SLC32A1 PKP4 C19orf47 IQCE ABCC12 ARHGAP29 LILRB2 SPNS2 SYMPK SURF2 BANF1 SERPINB9 ATP5MC2 GIGYF2 LGALS9 MMP7 TRIT1 DPH6 TMEM176A H2AJ SLC22A5 KRT20 SHMT2 ACADL MYH11 GDNF TWF2 RUSC2 DCBLD1 MRPL13 SF3B2 BEST3 PTPRT ALDH18A1 TAS1R2 HCRT ZNF19 MRPL37 PCDHA10 CRHBP RAB9B RANBP9 CMYA5 RFX8 ZNF580 TMX3

Column: pone.0138726.s006.xlsx-random_modules-rand_231
Genes (60): TNFSF14 PLA2G2F KIAA0586 EVI2B SPINK7 SI PANX3 CCDC191 IRS1 ZDHHC12 ACSM4 PLD5 MNMIP1 OR5H6 TAS2R8 GATA3 SIGLEC9 TMEM101 CARD19 CERS6 RMI1 SNX12 ATP6V1G2 ELAVL2 PHF6 KPNA7 MEFV PRDM10 DUSP26 GNA15 C19orf67 DAZL TMX4 PPIL2 WFS1 OR10C1 PRPS2 NUCKS1 POMT1 SIGLEC8 HSPA12A MSI2 TBCEL PTPRK CRABP1 KRTAP20-2 HIP1R BCL11A KRABD1 DNAH9 RAB4B SIGLEC14 ALDOA PCNX3 DOCK7 FBXO46 ARID3C CGN USE1 KCNC4

Column: pone.0138726.s006.xlsx-random_modules-rand_232
Genes (72): FABP12 INO80E SLC22A4 DHH PPARA DNAJC5B PLIN2 ZNF419 ALKBH4 SNRPA1 BMP2K MEST SLC11A1 DEGS2 NINJ1 CSH2 GATA3 PRPS1L1 SLC10A6 DNAAF3 SUCNR1 NTNG1 BAHCC1 PEBP1 NFKBID SMAGP MAP1LC3B GARIN5B JUN BCOR KDM4C AP5B1 EFCAB9 REPS2 CHST10 C2orf66 BRAF KRTAP5-4 TREML4 POMZP3 IPO9 ADAMTS6 KRT4 OR4K14 GPR150 SLA2 TAS2R5 LRTM1 C14orf132 FAM20B ANAPC16 HLA-F CTNND1 H4C15 GIMD1 C6orf136 OR12D1 OR12D2 ZNF189 NR6A1 CRIP2 KCTD14 SYT2 GJA3 GPR101 PRR7 BRD10 B4GALT1 CDC42EP5 CLPSL2 ASIC1 DSG1

Column: pone.0138726.s006.xlsx-random_modules-rand_233
Genes (70): GCNT3 ODC1 SNAPC2 HINT2 DAOA MSH3 HSPA12A TLR10 FBXO10 H1-0 FBRS KLK11 PAGR1 OR10A4 BAZ1B ANAPC2 MYL5 FAABTP CLEC3B REN CELA1 FTSJ1 CFAP53 CORO2B LRRC20 OR51T1 GRAMD1C SLC16A12 ANGPTL8 SRP54 IQCH RAMP2 SLC39A7 FUOM LIPK EDN1 ATOH7 PUF60 B4GALNT2 UBE2L3 OGN YEATS4 GSTK1 GPR63 CCDC174 CMKLR1 ZNF674 C20orf144 CARF RXYLT1 MT1A PTCHD3 BRINP2 RTN4RL2 DUSP23 GRM6 FABP7 EVA1B TTPA OR2H1 RNF222 OR2B6 KCND3 DHX16 SLC43A3 HOGA1 SMN2 PIGU ANAPC15 PRG3

Column: pone.0138726.s006.xlsx-random_modules-rand_234
Genes (62): GTPBP6 NLRP1 ACOT8 ACSL4 TOMM7 ANKRD35 SENP1 TEX101 ZCCHC10 ANAPC1 SLC2A13 MAST4 UTS2R SCN10A PIGF MDGA2 CD74 PSG3 CERS4 MON1A ANKRD12 SYCP2L FANCM OTOR AKR1C3 NRAP SPATA31A7 KARS1 PKD1L3 OR3A3 DDX39B STAP2 CFAP65 CFB KRT28 UBR2 RNF112 FAM167A OR4A16 GNAQ NRG1 TAGLN3 BOC GFOD1 LRP12 HHIPL1 TMIE CEACAM21 SPACA7 ZER1 GRM2 SSTR3 NSA2 LSM12 GRM1 CHST7 ADSL PPP1R42 UBE2T TAOK3 QSOX2 OR2AT4

Column: pone.0138726.s006.xlsx-random_modules-rand_235
Genes (66): CRYM VAMP7 MTBP IRS4 HNRNPCL1 SWI5 NTNG2 AR CHRNA7 TBC1D13 GSDMB OR11A1 DMRTB1 PAAF1 TRAPPC10 HADH PSMD7 SDC4 AAMDC ARL6IP6 DDX20 FNIP2 MIEF2 CD1C C4orf17 EPS8 RPL15 CDC123 DDX42 KLRD1 ZFP82 RAX OLIG3 TCEAL8 SPATS1 P4HA2 INO80 OSTF1 ZNF780B RIPPLY3 CHRNG CCDC88C HS6ST3 NUMBL SLC25A13 RASL12 RAB26 ZBTB7C DSCAM RCN2 SEMA6B TAS2R7 ISLR2 SLC25A16 MTX2 DAXX TRIM73 ABCD4 PSMB2 RNF5 ETV4 RANGAP1 CCDC92 MRPL52 MBL2 KRTAP6-3

Column: pone.0138726.s006.xlsx-random_modules-rand_236
Genes (57): CLK1 HSPA1B IZUMO3 TMEM245 ITM2B SLC17A3 ACSBG1 APLP1 CCDC159 MTRF1L GUCA1C ERMARD SAP25 EVI5L HERC2 MBOAT7 ZNF444 CRIP3 RSPH10B OR2I1 ODAD3 COL10A1 KDM8 KBTBD4 PRND TTLL6 CFAP157 ZCCHC18 POTEC SH3BGRL2 ESRRA ZNF19 OSR2 SMARCAL1 MRPS15 THAP9 MAP3K7 DUS4L SCG5 UFC1 GARIN5B RRP8 ING1 TNF NAA40 WDR27 TSC22D1 HIGD1B TJP3 FIG4 ZNF705D GP6 TREX2 VSTM4 SERPINB4 MPRIP CADM3

Column: pone.0138726.s006.xlsx-random_modules-rand_237
Genes (64): HNRNPC GLI3 KIF21B DCST1 SSBP4 ADAMTS1 PSMD12 SLC35B2 ZNG1A DNAJC11 TAS2R16 PPP6R3 TCEA2 SRSF5 IFIT2 KRT78 BBOX1 MDP1 LMTK1 GLT8D1 ASPSCR1 ZDHHC22 RFLNB MCF2L TFAP4 RDH13 TNFRSF21 BAZ2B POU3F2 IL36RN QTGAL LTBR FCER2 DACH2 ANKRD23 POLR3H TRIM72 GABARAPL2 ASB5 CTTNBP2NL POLR3C PRKACG ELOF1 GALNT9 CCDC88A OR2Y1 CYP2R1 GCFC2 INAVA RUFY4 SELE IVD RBM12B RHPN2 TP53I3 RNF103 SPRR2G APEH NCS1 CCDC12 TNFSF15 GPSM1 CHRDL1 SIGLEC15

Column: pone.0138726.s006.xlsx-random_modules-rand_238
Genes (63): AQP1 EVA1B PSMC6 BAZ2B AGGF1 LRP8 OR2S2 ZBTB4 GNG12 RANGAP1 TAP2 OR10A3 CIAPIN1 PRR4 CST3 CCDC102B SLC49A3 FKBP1B NANP XYLT2 ACY1 KIR2DL3 PCLAF FRMD7 CD72 ZNF382 NME3 CYP2E1 SSH1 SYTL1 TPCN1 KRT9 SSUH2 SLC25A36 PIK3R4 LSAMP SASH3 GPX5 TNIP3 SKI GRB10 RPS4X ITPRIPL1 TRIM62 GLO1 SDCBP2 DPYSL5 C17orf100 CACNA1D POLR3C IHH GRIK5 ZNF546 ZNF268 PKD2L2 XPO5 PPT2 UAP1L1 B3GNT3 NEMP1 KRT72 OTULINL DXO

Column: pone.0138726.s006.xlsx-random_modules-rand_239
Genes (58): H3C6 NKX1-2 UST AATF UBIAD1 ADPRH FNDC4 SRP9 CATSPERZ C16orf46 TSN FAM199X RMC1 TRIM74 TRIM9 ZNF506 GIN1 UBE2A ZNF180 TGIF2 RRP12 ITGA10 CMTM6 CRIM1 NAPA PIGO DPM2 SETD6 HOXD11 GPR87 COLGALT2 WBP1 DXO GON4L HSD17B8 RASSF5 WDR25 OR1G1 PPP6R1 LRP6 GHSR SMIM10 LYSMD1 MTMR7 CCDC144A BORCS5 ZSCAN2 HFE NRN1 TRAPPC4 MEIG1 FLOT1 MYOM1 PLOD3 PTCD2 ZNF628 TSHZ2 HEATR5B

Column: pone.0138726.s006.xlsx-random_modules-rand_240
Genes (74): RABL2A MDC1 GABRA3 ARHGAP44 REG1B LYSET ETS1 RMC1 KDM4D PAM GALNT11 NBPF6 SLC35D3 GRIN1 EFCAB8 SMTNL2 LRRN4 PRRT1 DGLUCY OR4F3 NUP43 SNX24 ZDHHC5 MPV17L2 UBIAD1 TSGA13 HTR4 APC PTGER4 NDUFB5 HDAC9 HCN2 UNC5CL HAVCR2 KLF2 OR10J1 KIF21B GABBR1 COBL ACSM5 TANGO2 AHI1 OR4X2 TAB2 ETFA DNAJC7 TMEM184A SLC43A3 GPR22 LDB3 SNCG POLR2M KLHL31 TXNRD1 FTHL17 PFN1 MRPL15 EHBP1L1 FIGN KCNK17 MAP1S ANKRD28 OR2D2 RUMY2 YPEL1 CCL20 PPIAL4D BEND6 FAM117A HAT1 PLEKHA3 DMWD YES1 KCNE2

Column: pone.0138726.s006.xlsx-random_modules-rand_241
Genes (63): IDNK TUBB6 CCDC39 PHRF1 BTC ST8SIA3 OCIAD2 NARS1 SACK1F PTGIR GPNMB KRT74 GTF3A RPS6KC1 PRSS33 PPAT MEGF8 FOXO1 ECE2 ASB8 OR2B11 B3GALT1 MAGI1 RPS18 STRBP HLA-F LY6G5B RAB24 CFAP36 OR5V1 AKIP1 GABRG2 RFPL1 PSMB11 SRGAP2B SLC38A4 TMEM59L TBK1 SOFU1 PUSL1 THBS1 PELI3 CCDC167 ZNF582 RAB10 GGT7 ZNF200 SOCS1 FRZB NRAP RAB11A WTIP KIF13B PRUNE1 POLR2D MAGEB2 TCERG1L RNASEL NHS EIF4E3 CHN1 TYR PPP6R3

Column: pone.0138726.s006.xlsx-random_modules-rand_242
Genes (63): CAMK1 EPHX1 ACP5 IL13 ZNF154 PCED1B ZNF253 TSPAN32 SNX19 GREP1 ABCA6 PGLYRP4 CLDN4 COBLL1 FAR2 PHACTR2 INPP4A GZMH ICOS RGL1 PCBD2 RS1 FAT3 OTC ARPC3 FLAD1 GRB10 SPATA9 DTYMK KIF3B MEP1A MGA ADCY6 SLC4A9 UNC13C RAET1G TNPO1 AWAT2 HYPK NLRP8 PRKAG3 ANKDD1B LONRF1 MBNL1 RPGR ZNF773 KRTAP19-6 ACSM5 OR9G9 USP33 RAB33B ANAPC2 LHCGR ZNF503 SLC30A2 RBP3 MRPS7 OR2W1 APCDD1L KCNK5 NDUFAF1 GASK1A COL6A2

Column: pone.0138726.s006.xlsx-random_modules-rand_243
Genes (56): CTDSPL TMEM229A PIGB CYB561A3 SCD5 H2BC5 ARSI RICTOR BPTF NKX2-3 DORIP1 CLEC6A LARP1 GPR62 SCRT1 RBL1 PPP1R11 REEP4 SLC25A26 COMP PDE1C ZBTB34 TRPV6 NRM RNF103 DNAJC7 HYAL3 EFNB2 ZNF70 PLXNA4 MOG CPT2 SPATA2 FAXDC2 SCGB2B2 TMEM129 FAM167B CREBRF AADAT COG4 ORM2 FANCE STPG4 APOBR TCP11 CELSR1 GJC2 PGA4 CCDC124 GATAD2A NFRKB GRHL2 MTIF3 ADO OR9G4 GRK3

Column: pone.0138726.s006.xlsx-random_modules-rand_244
Genes (71): PHC3 DOK5 ZNF674 PPIP5K1 NKX2-6 RNF212 USP20 LOC102724197 CALM2 TMEM236 OR2A4 GTF2F2 BCL2 ZNF71 NVL AHI1 COLQ OR8A1 ARMCX6 SYTL4 MOB4 SPG21 ESX1 TMEM247 MRPL46 GCM2 NFKBIL1 LRRC46 ATP6V0E1 ABCA7 APOBEC3G DNAAF6 C5orf63 RBMS1 LTA MCCC1 DBI PHKG2 VPREB3 KMT2C ACSM6 CHMP7 GFRAL NACA AGO2 TMEM214 CCN1 UPK3B SAYSD1 PPP1R10 TLK2 OR8H1 ARHGAP23 RUVBL2 KIAA1671 CFB ARF6 SETD2 UACA ZFYVE19 SPATA31A3 LYPD2 CD99 GLT6D1 MZF1 ZNF286A KCNMA1 DNAJC3 PMP22 ALG11 C8B

Column: pone.0138726.s006.xlsx-random_modules-rand_245
Genes (67): INSIG2 LTF P2RY1 PSD2 C6orf15 HYKK BSG LAD1 PRKRIP1 PIWIL3 NUDT6 PDLIM7 TTC27 MICB RUVBL2 LSM2 ACSM4 SENP3 RBPJL UGT1A8 KIR2DS5 FSCN2 ATP6V1G2 CNOT4 PCGF3 CMBL GNL3L S100A2 MEDAG CREB3 AFAP1L1 HRAS TCF21 DDX25 AQP8 TDO2 GLE1 HCRTR2 ZNF75A AGO4 HOXD3 IVL ZFP36L2 NSUN7 LARP7 SDHAF2 RUSC2 ADGRG6 LY6G6D CCDC66 PIGU CHST4 CLDN18 H2AB3 NDUFA11 NFRKB ZNF586 DAOA LY6G5B GLB1 TTC12 RARA LTA BPIFB6 STK31 DNAJB12 SERAC1

Column: pone.0138726.s006.xlsx-random_modules-rand_246
Genes (65): GET1 NAXE TMEM273 LIN52 GPSM3 POM121L2 PAX6 H4C2 SLC25A42 MCM2 OR12D1 ZFP36L2 TMOD1 SLC11A2 PSG5 ARHGAP23 RAF1 CLIC1 HLA-C USP17L8 USP51 RFX7 DIO1 HSD17B3 LST1 SDR42E2 KLHL21 DDX54 DIDO1 VN1R1 MMP9 C8orf74 HDAC2 HLA-F SACM1L COMT ATXN7 MANBA OTULIN RPL36A KRT7 HSPA1B TRPM7 CPLX4 PRSS2 CELA2B SHROOM2 ATP6AP1 ZNF485 PRP4K TRIM15 IFT27 MGAT4C ZNF469 ZDHHC11B CC2D2A ZNF804A CFAP91 NAV3 ATP6V1G1 SEMA4F FAM156B MMP11 SLC24A3 PLA2G2C

Column: pone.0138726.s006.xlsx-random_modules-rand_247
Genes (62): NEK11 IGF2BP2 TMEM268 F7 ATN1 ZNF98 POGK CELF6 EIF3B CAPRIN1 GSK3B ZDHHC14 AKAP7 CA14 IGSF3 GTF3C5 NUDT4B NTRK2 WASHC2A MRI1 CTAGE1 FOXS1 NIPA2 USP17L2 C19orf33 SMARCC2 SFTPC KDSR GXYLT1 AP1S1 CACNG2 GPBP1L1 TFE3 RFWD3 AXIN2 PCDH9 XIAP NSUN3 MOB4 TMIE SMIM1 CEP104 CPNE5 CACHD1 SUCLA2 DNAJC15 PLS1 MBTD1 GP1BB ATP6V0D2 MARF1 DHX16 NFATC2 PPEF2 UBR5 ACTA2 SCN10A ZCCHC7 TMEM184A FAM216A ZNF251 VAPA

Column: pone.0138726.s006.xlsx-random_modules-rand_248
Genes (62): RALGAPA1 SLC44A3 XIRP2 KRT9 TARS3 F13A1 WDR35 CENPU EIF3K HIPK4 SLC16A6 IFT22 ADAMDEC1 DEFB113 BRD2 WDR43 QTRT2 HIPK1 HLA-A CYP3A43 YJU2 CMIP TARM1 TANGO2 VPS39 ZNF568 CALCR ZNF107 UBE2A NELFE CRYGD TAPBP SAG CDSN MEIOC TMED9 PRSS51 SPSB4 GLT6D1 MED7 OR2A5 SH3KBP1 KICS2 IGBP1 ACTRT1 TUBGCP5 IGDCC3 HCN1 TMEM174 UGT3A1 SCARB2 NOTCH4 RNF111 PIK3CA RPL18 ZNF181 CHRAC1 FGF21 CEP126 CAGE1 SPMIP9 RRAGD

Column: pone.0138726.s006.xlsx-random_modules-rand_249
Genes (68): SYNPR RRAS ANKRD24 GSTA5 DAXX CCDC69 NUBPL PRPF8 GAL3ST1 ESRRA CAP1 ST6GALNAC2 SIMC1 RHOT1 SPATA18 PNLIPRP2 C4B CACNG1 CCDC160 OR7E24 PRL NLRX1 OGG1 PCDHB2 CORO1C FRRS1 KLHL7 AP5Z1 THEM4 SLC47A2 CBL DRD5 OR5AS1 SLC25A45 FBXW10B PMF1 PRKCA TSNAX TRAIP F2 SDC4 HMG20B C1QC CCDC42 TNFSF15 PRG2 NOP58 PPP1R18 PGR PLAAT2 EDN3 THOC1 EIF3E TOPORS LRRC8B RFT1 WT1 SYNE4 ENO2 CKAP4 ABT1 POTED SHISA6 ANO1 KRTAP3-2 ZDHHC5 THEMIS2 DUSP21

Column: pone.0138726.s006.xlsx-random_modules-rand_250
Genes (71): FCAR RSPH10B SUGP1 SEMA4G NFKBIL1 PRAM1 CD164L2 PGLS MYOT OTULIN WFDC9 VARS1 RIMBP3 ZNF180 NSL1 MASP2 ZNF641 IER3 CCDC78 TM9SF1 ACBD7 NTN4 TECRL PCDHB8 LYPD5 BACC1 FCGR2C ATF2 FBXO8 MYF6 MNS1 ACTC1 ELANE GDF6 SPRYD4 SOS1 MMP12 PICALM MARK2 ACTL6A TUBB CPNE2 RBM11 DDX39B KLRC3 ABCF1 TUBA4A PODXL2 RAI1 MTSS2 PNLIP MYCL HLA-DQA1 CDIPT CHTF8 YDJC PER1 OR7D4 MPPED1 DHRS1 CATSPER2 GOT1 REP15 TLK2 WNT10B PKP1 NDUFC2-KCTD14 CSTB FGFR4 OR13H1 VSTM5

Column: pone.0138726.s006.xlsx-random_modules-rand_251
Genes (67): KIAA0408 NFU1 RPRD2 DONSON NOL11 PSIP1 CNDP1 DEFB108B ZCCHC24 FARP1 CA1 C2CD2 CHD6 CLMP APOBEC4 PRDM12 KIF22 MAN2B2 SERP1 OSMR MZT1 TARM1 SPANXB1 RPP25 TMPRSS15 CAPN2 GHRHR HLA-DQB3 CEP126 KCNA2 PPT2 SYNE4 GAGE12E SPIN3 PCM1 SHMT2 TSPY3 REST CACNA1A PALD1 PLG EXT1 PAN3 PGCKA1 CCDC169 ZNF670 SH3GLB2 RNF43 DPP4 ENTR1 HNRNPDL RDH11 GRIK4 CYP2J2 SYNE1 PXMP4 CNTN2 C10orf67 CARS2 SLC38A6 TCEAL6 PRPH CDS2 ZXDB AADACL3 CAPNS2 FAM236A
